Paper: PMC11215341
Gene lists read by software from the paper's tables and supplementary files (Rummagene). Names were converted to human gene symbols, whatever the organism studied; row order is not kept.

Column: mmc5.docx-0-Symbol
Genes (13): ACTB, CD274, CD34, CD86, FOSB, FOSL1, FOSL2, HAVCR2, HHLA2, JUN, MRC1, NUSAP1, PECAM1
